Paper: PMC7218108
Gene lists read by software from the paper's tables and supplementary files (Rummagene). Names were converted to human gene symbols, whatever the organism studied; row order is not kept.

Column: DataSheet_1.docx-1-Gene
Caption: information, including herbal material origin and the scan of the vouchers, was given in **Supplementary Table S1**  Click here for additional data file
Genes (6): SREBF2, GAPDH, FAS, CYP7A1, ABCA1, LDLR

Column: DataSheet_1.docx-2-Gene_Symbol
Caption: information, including herbal material origin and the scan of the vouchers, was given in **Supplementary Table S1**  Click here for additional data file
Genes (260): NR1H2, CREB1, PPIA, TLR4, NGFR, EGF, CYP3A5, AKR1C2, ATF6, MMP9, IL1R1, XDH, P2RX7, UGT2B4, SLCO2B1, HSPD1, SLCO1A2, MAOB, LEP, CYP1A2, GP1BA, CRP, UGT1A3, CTNNB1, RPA1, TNF, JUN, FGFR2, TNFRSF1B, PTEN, CCL4, ALB, MAPK8, HMGB1, GSK3B, ATF2, CYP2C9, TAS2R31, CCNB1, CDKN3, IL1RN, IFNB1, RHOA, COL2A1, COL3A1, RASSF1, CYP2C19, XPA, NFKBIA, TP53, PTGS2, BAK1, TAGLN2, CGB5, EIF4EBP1, SHC1, CD40, CD79A, NR3C1, MET, MMP7, VLDLR, LOX, PLAU, RAD51, SOD1, AKR1B1, PTK2, CPOX, ASIC1, BOK, CAPN1, BCR, HSPA5, CYBB, PDGFRB, HIF1A, CCNA2, TYR, LTF, CDK2, NFKB1, ILK, ERCC1, CYP3A4, FGFR1, NFKB2, NCF1, GOT1, BID, P4HB, AR, CXCR4, VIM, ENDOG, CXCL8, AMACR, CHEK2, CASP3, SLC22A8, FAS, ATF1, CSF2, TAS2R43, FABP2, CASP2, NPM1, KLK3, IFNA1, ERBB2, EIF2AK3, PPARG, STAT3, ALOX12, PIK3CG, WEE1, CFTR, IKBKB, SIK2, NFE2L2, PIK3R1, CDKN2A, NOS2, CDK1, SLC22A6, ACE, PCNA, ICAM1, MAP3K3, CCR1, EP300, CASP8, MMP2, CASP1, HMGCR, ABCC4, FOS, CHGA, MAPK1, CYCS, OXA1L, SP1, SULT1E1, FAAH, VCAM1, AQP2, MMP3, SMAD3, ERCC4, PLA2G2A, PHB1, APOE, IL1B, COL1A1, MYC, MMP13, PTP4A3, PCSK9, COX5A, CDC25A, F3, HSP90AA1, MAPK3, PLAUR, BDNF, RNF34, VEGFA, THBD, AKR1C1, CCL2, PTGS1, IL6, ATM, CYP2C8, SYP, UGT1A9, CD36, SOS1, ABCC1, S100A7, SERPINE1, LDLR, APP, EGFR, TGFB1, GRB2, CHUK, DUSP6, TRIB3, SLC5A8, UGT2B7, RPS6KB1, TUBB, SLC17A5, KDR, NR1I2, LRP1, HSPA4, PENK, CDKN1A, UHRF1, TNFRSF1A, BCL2L1, RHOB, BAX, IL10, UGT1A1, IFI27, SELE, MMP1, BMP7, NAT1, SIRT1, RB1, RFFL, ABCB1, RELA, VKORC1, CAT, CASP9, TIMP1, CDH5, SLC31A1, SLC22A11, PRKD1, IKBKG, BIRC5, TWIST1, CYP1A1, CYP2D6, SRC, DNMT3A, MAPK14, XIAP, MPO, AHR, SNAI2, BACE1, ATF4, IFNG, PARP1, AIFM1, ERP29, BCL2, AKT1, ACHE, TLR2, EDN1, GDNF, PRMT1, BMP6, PPARA, NOS3, MTOR, KRT20, ARAF, CSNK2A1, FN1, ALOX5, FASN

Column: DataSheet_1.docx-2-Gene_Symbol_1
Caption: information, including herbal material origin and the scan of the vouchers, was given in **Supplementary Table S1**  Click here for additional data file
Genes (229): SOAT2, MMP1, CYP1A2, CASP3, FOS, NR1I3, ESR2, SIRT1, PON1, ABCG2, LDLR, CAT, NFE2L2, CCR2, PTK2B, EDN1, APOB, TYR, CYP19A1, CCNB1, AURKB, MAFK, ALPP, KCNMA1, CYP1B1, ERBB3, HCN2, PHB1, SOD1, PRKACA, ABCC2, STAT1, GCLC, BAD, VCAM1, PKM, MCL1, GSTP1, SOAT1, AKR1B1, FOXM1, HSPA8, TIMP1, KCNH2, HDC, PLA2G4A, MMP7, NDUFS4, CYP2J2, G6PD, TGFA, NOS2, JUN, TNFSF10, MAPK3, HSPA5, IRAK1, PRKAB1, CASP9, CPB2, CREB1, P2RY12, MSR1, SLCO2B1, AR, HSPA4, GP6, IL2, ABCB1, HSPB2, ICAM1, AIFM1, CRYZ, CYCS, PIKFYVE, SERPINB5, ADORA2A, BCL2L1, CYP1A1, KANSL3, INSR, GNMT, SULT2B1, KNG1, INS, PARP1, AKR1C1, EIF4EBP1, CCN2, HSP90AA1, MBL2, SLC5A1, UGT1A1, CTNNB1, XYLT1, PIK3CG, ADRB2, FASN, LYN, ARSH, MMP2, OXA1L, HSF1, XDH, PTGS1, MPO, CSK, CSN1S1, OLR1, PPIG, CHUK, PIK3CA, AKT1, SP1, AGER, APP, PRKAA1, LPO, HSPB1, ITGAV, GSTA1, CYB5A, MAPK14, RAF1, BDKRB1, MMP12, H6PD, GGT1, C5AR1, DDIT3, ELAVL1, ITGB5, BIRC5, TCF7L2, GPX1, ABCC1, PRKAA2, F2R, ERN1, PPARG, AHR, CES1, PIK3R1, ANXA5, EFS, HMGCR, ALB, FAS, PSMC6, BAX, HMOX1, SLCO1A2, DNAH8, NR3C1, AQP5, MAPT, NR1I2, NOS3, CD36, TPT1, DLX5, SCARB1, MMP9, MTTP, HIF1A, RPS6, YWHAQ, MAPK1, PLAU, CASP1, PTGS2, KCNE2, MAPK8, ESR1, TNF, POLB, CYP2A6, CBR1, TFF1, BCL2, PTK2, AKR1B10, CASP8, SULT1A3, HSPG2, HSPA1A, BMP2, UGT1A9, CYP3A4, TIMP2, CCND1, PLA2G2A, LRP1, NFKB2, MBP, CYP2C8, SULT1A1, CDK4, OPRK1, NCF2, IKBKG, SREBF1, SHBG, COMT, GSR, MAPK9, PARP4, CDK1, PIR, GUSB, UGT2B15, ADAMTS4, CAV1, PSMC4, ADORA3, NQO1, GBA3, SIK2, POR, CSF1R, UGT1A6, NAMPT, IL10, INTS3, GCLM, IL1B, STAT3, AQP1, OGG1

Column: DataSheet_1.docx-2-Gene_Symbol_2
Caption: information, including herbal material origin and the scan of the vouchers, was given in **Supplementary Table S1**  Click here for additional data file
Genes (318): LAT, SLC17A5, LTF, DHRS4, PRKCZ, PIK3C3, SPP1, GCLC, MMP9, CYP19A1, AURKB, UGDH, COPS6, USF2, IP6K2, NOS3, TNFSF10, IRF1, CDC6, IL6, TWIST1, SOD2, IGFBP3, RUVBL2, STUB1, ALOXE3, SETD2, SERPINH1, FAS, CDKN3, IGF1R, E2F2, SLCO2B1, TNF, COX5A, ATP5F1A, CTRL, PLA2G1B, PRKCG, PLAT, CSNK2A1, PLAU, DHRS11, TP53, BNIP3, UGT3A1, ABCG2, ERBB2, F2R, PLA2G6, CSF2, MAP3K5, PRKD2, PIK3R1, NOTCH1, ETS1, HPRT1, AURKA, CASP1, PSMC6, PKN2, PTK2, CXCR4, RYR3, SULT2B1, TLR4, EGF, PRKCH, BIRC3, F3, GADD45A, NFKB1, SULT1E1, OGG1, SREBF2, LOX, PGK1, PTEN, ATP5F1E, CTSD, CSNK2A2, THBD, KLRK1, ERN1, IFI27, PRKD1, NOS1, HSF2, MYC, APOB, PLCG2, NQO2, NOS2, IQGAP1, POR, SYK, PIK3R2, CXCL1, GABPA, PKN3, NKX3-1, E2F1, CDC25C, CYP2E1, PTPN11, FOS, BRAF, SELE, PSMC4, APOE, NLRP3, CYB5A, GAPDH, CSF3, NR1I2, PRKCB, MUC1, UGT1A4, SLC16A7, SLC12A2, CEBPB, CHEK2, CD36, AKR1C3, PRDX5, SLCO1B1, HGF, CCL2, PIK3CB, PIM1, TRPV6, OLR1, RASSF1, ELK1, G6PD, MT-CYB, TNFRSF10D, SLC2A1, EGFR, IFNG, MUC5AC, KEAP1, ALOX5, PRKAB1, CSNK2B, FASN, GDE1, MPO, CDH1, IL4, CBL, SLC16A1, TFF1, PRKCD, HSPA5, TXN, KNG1, BIRC2, TXNIP, GFAP, DNTT, VHL, TYMS, SLC2A10, XIAP, MET, ABCA1, ALDH1A1, EDN1, IRS1, TCF4, CHRNA7, TP73, KRAS, UGT1A3, HDAC9, ALPP, CYP2B6, PKN1, ACACA, POLB, THBS1, PTPN3, EPO, EIF2AK3, MCL1, PIK3C2B, PON2, CTNNB1, SRC, AKR1B1, CLDN2, EIF2S1, NR1H2, CS, TOP1MT, BAK1, FLT4, NDUFS3, STAT1, TGFB1, CHUK, MMP2, ATP5F1C, CXCL8, NGF, NAT2, CLDN4, TNFRSF11A, ACE, CDKN1A, ADAM9, PRKD3, CFTR, POSTN, ATP5F1B, HMGCR, ACTB, CINP, DNASE1, MTTP, PIK3R3, GSTT1, CDKN2A, EPCAM, CDK2, CYP2C9, EGR1, APEX1, PPARGC1A, CYBRD1, SELP, EP300, PPIG, MAPT, IFNA1, TCF7L2, AIFM1, IKBKB, ICAM1, MTOR, SNAI1, ATF6, H2AX, PCNA, SLC47A1, MAPK10, IPMK, CREBBP, SELL, ABCC4, PIK3C2A, HBG2, PRKCI, EREG, APOA1, RUNX2, CASP7, CYBA, FASLG, HSPA2, TFRC, SNAI2, SERPINE1, SF3B3, XBP1, IL2RA, ALOX15, TMPO, ODC1, ACP5, PTGS2, STS, JAK2, HCK, UGT2B7, TNFRSF10B, G6PC1, PIK3R4, CTSB, LDLR, GDF15, SHBG, HIBCH, AGK, SP3, STK17B, UBA1, VEGFC, SERPINB5, EIF3F, FYN, BMP2, UGT2B4, PRKCA, CCNA2, PIK3R6, STMN1, NFKBIA, TJP2, PPARG, PIK3C2G, PIK3CD, MME, APP, CRH, ENPP3, PRKCQ, GLI1, CFLAR, NUMBL, GSTM1, CYP2D6, ATM, VEGFA, PRKCE, CNR1, PIK3R5

Column: DataSheet_1.docx-3-Targets
Caption: information, including herbal material origin and the scan of the vouchers, was given in **Supplementary Table S1**  Click here for additional data file
Genes (213): NEIL1, F2, GGT1, PCSK9, ZMPSTE24, PYGL, DECR1, SOD2, PPARGC1B, SMARCD1, IRS1, HFE, MYO5A, ESRRA, JPH3, LRP1, SLC2A4, APOB, AS3MT, FSD1L, NEDD4, ABCG5, CD36, ADRB3, LDLR, APC, APOA5, APOE, YWHAZ, SOAT1, LMNA, BUD13, F5, HMGCR, PLG, SLC37A4, ADIPOQ, NOS3, DEFA3, AKR1B1, MYLK, ARSA, MVP, RPSA, ACADSB, ACHE, TGFB1, KIDINS220, LOC102724197, ELF3, HIF1A, LEP, CNR1, NPC1L1, ALOX5, CNBP, CCL2, PON1, C3, PTGS1, DCAF17, HSD11B1, NT5E, GLB1, CAD, NR1H4, SDC1, APRT, ACAT1, SLCO1B1, SERPINC1, PPARG, PTH, TNFRSF12A, NPHS2, GALNT2, APOC1, MAGEE1, APOA4, F7, UCP1, GREB1, NR1I2, OLR1, SERPINE1, PIK3C2G, USF1, ALB, CP, HP, TNF, G6PC1, APOC3, TNFRSF11B, CYP2C9, LIPA, SERPINB2, AGL, VLDLR, C5AR2, CETP, ANGPTL3, CYP7A1, PRH2, TLR2, EEF1A2, REN, HSPG2, CHIT1, CCR7, MTTP, APOA2, TXNIP, TNFRSF25, ID2, MMP3, CCL5, LIPC, LEPR, SAA1, KL, SDC2, DISC1, LPL, TFG, CHDH, OSM, ACTN4, BAX, ADAMTS7, CCR5, MMP14, APOF, CCR2, FABP2, ADRB2, ACSL3, EPHB2, RAB27A, PTPRA, DGAT1, GLA, ABCB1, FGF21, MAPK1, CD40, ABCA1, IL1B, LMX1B, NANOS3, GCG, VCAM1, ABCG8, PAEP, PPBP, LCAT, SERPINF2, KLRC4-KLRK1, TRH, PLB1, RGN, IL6, DOCK7, CDC73, APOA1, AHR, NAMPT, SHC1, ACE, LDLRAP1, CYP19A1, INPP5F, PRH1, ZPR1, PLA2G7, GFPT1, PPARA, LPA, LYZ, SLC27A1, VEGFA, WDHD1, CASP1, FSD1, CYP27A1, CD68, APOBEC1, CDCP1, ASRGL1, IL17A, KLRK1, GH1, CEL, SREBF1, CPE, PLXNA1, RPL10, IRF6, ANGPTL4, CRP, CYP2D6, SREBF2, CYP2C19, HELZ2, ACSL5, GGTLC3, ADM, CDH13, NPHS1, BCHE, SERPIND1, PLA2G1B, APOC2

Column: DataSheet_1.docx-4-Targets
Caption: information, including herbal material origin and the scan of the vouchers, was given in **Supplementary Table S1**  Click here for additional data file
Genes (43): TGFB1, LRP1, PTGS1, PPARG, CRP, HMGCR, MTTP, CYP19A1, BAX, ABCB1, AHR, PCSK9, PPARA, VCAM1, TNF, APOA1, AKR1B1, APOB, ALOX5, CD36, IL6, LDLR, OLR1, SOAT1, NOS3, CYP2C9, CASP1, CYP2C19, MAPK1, SREBF1, MMP3, ABCA1, VEGFA, FABP2, HIF1A, APOE, ALB, CYP2D6, ACE, CCL2, LEP, IL1B, ADRB2

Column: DataSheet_1.docx-4-Targets_1
Caption: information, including herbal material origin and the scan of the vouchers, was given in **Supplementary Table S1**  Click here for additional data file
Genes (50): GGT1, ABCB1, CYP2C9, PIK3C2G, CD36, PPARA, TLR2, ACHE, G6PC1, PCSK9, CD40, MTTP, TNF, SOD2, KLRK1, PPARG, MAPK1, HIF1A, CYP19A1, HSPG2, ACE, CYP2D6, SREBF2, NR1I2, PON1, PLA2G1B, SLCO1B1, VCAM1, TXNIP, ALB, IL6, CNR1, BAX, LRP1, LDLR, IL1B, SHC1, HMGCR, IRS1, AKR1B1, CCL2, VEGFA, CCR2, VLDLR, OLR1, NOS3, SERPINE1, PTGS1, TGFB1, NAMPT
